Gene lists read by software from the paper's tables and supplementary files (Rummagene). Names were converted to human gene symbols, whatever the organism studied; row order is not kept.

Genes (421): ABCB7, ABI1, ACADM, ACAP1, ACO2, ACY3, AFMID, ALDH2, ALDH5A1, ALG13, ALOX5, AMD1, ANKRD13A, ANXA2, APH1B, APOL3, ARF4, ARL14EP, ARL2BP, ARL3, ARPC1A, ASAP1, ASCL2, ASXL1, ATF1, ATF5, ATF7IP2, ATP2B1, BAK1, BASP1, BCAP31, BCAS4, BCL11A, BCL2L11, BCL6, BCL7A, BFSP2, BIK, BLNK, BLVRA, BNIP2, BNIP3L, BOLA1, BPNT2, BTK, BTN3A3, C1orf52, C2orf76, CALHM2, CAMKK2, CAMTA1, CAPG, CARHSP1, CASK, CASP8AP2, CCDC107, CCDC186, CCNA2, CCNF, CCNL1, CD19, CD247, CD28, CD3D, CD3E, CD3G, CD40, CD59, CD79A, CD79B, CD82, CD83, CD86, CD8B, CDC25B, CDC34, CDK13, CDK16, CDV3, CENPM, CEP135, CERS5, CGRRF1, CHST12, CIB1, CIRBP, CLPTM1, CNP, COA8, COPS5, COQ10A, CPA5, CPM, CPNE5, CTR9, CTSD, CXCR5, CXXC5, CYB5A, CYBB, DCTN2, DDIT3, DDX52, DEF8, DENND6B, DNAJC4, DNAJC7, DPH2, DPH7, DYNLT1, E2F5, EAF2, EBF1, ECT2, EIF2B5, EIF2D, EIF3F, EIF3H, ELOVL1, EML3, EMP3, ENDOV, ERI3, ERMAP, ESYT1, EXOSC9, EZH1, FADS3, FAF1, FAM76B, FAM78A, FBLN7, FBXO11, FCRL2, FGD6, FKBP4, FLNA, FUNDC1, FURIN, FYTTD1, GBF1, GBP2, GBP4, GCA, GCHFR, GGA2, GGT1, GIMAP6, GMDS, GNAS, GNPDA1, GPR155, GPR160, GPR18, GRK6, GSTP1, GTSE1, H2AC21, H2BC15, H2BC21, H3C2, HACL2, HMCES, HOPX, HPCAL1, HSD17B12, HTR3A, HYI, ICE2, IDH2, IKBIP, IL2RG, IL32, IL4R, INO80C, IRAG2, IRF8, ISCA1, ITM2A, KBTBD11, KCMF1, KCNK12, KIF15, KLHL26, KLHL5, KLHL6, LAIR2, LAMP2, LAT2, LGALS1, LGALS3, LMO2, LSM12, LY86, LYPLAL1, LYSMD2, MALSU1, MAP2K1, MARCKSL1, MCOLN2, MEF2A, MEF2C, METTL23, MGAT4B, MICB, MID1IP1, MKNK2, MLLT1, MRPL55, MRPS16, MS4A1, MSRB2, MT1E, MT2A, MTFR2, MYBL1, MYLIP, MYO1E, MZB1, NCF1, NCK2, NCOA3, NCOR2, NDFIP1, NDUFA6, NEIL1, NEMF, NGLY1, NMI, NMUR1, NPDC1, NPRL3, NR3C1, NUGGC, NUP37, ODC1, OFD1, OGFOD1, OTULIN, OXLD1, PABPC1, PCNA, PDGFD, PEG10, PFDN1, PFKP, PGBD4, PGC, PGD, PHF10, PHF11, PHLDA1, PHYKPL, PIGK, PIN4, PJA2, PKN1, PLCB2, PLCG2, PLEK, PLEKHF1, PLEKHF2, PLK4, PLP2, PMPCA, PNOC, PNPLA4, PNRC1, POLR1F, POLR2A, POU2AF1, PPP2R2A, PPP3CC, PRDM2, PRDX2, PRKRIP1, PRMT1, PRR11, PSMB9, PSMG1, PSRC1, QPCT, QTGAL, RAB11FIP1, RALGPS2, RAP1B, RAP1GDS1, RBBP4, RBM6, RELL1, RGS13, RHOQ, RLIG1, RNF125, RNPS1, RPAIN, RPL4, RPL9, RPS29, RSRP1, S100A10, S100A11, S100A4, S100A6, S100Z, S1PR1, SAR1A, SBDS, SCP2, SCPEP1, SEC13, SEL1L3, SELL, SELPLG, SERPINA9, SFT2D3, SH2D1A, SH2D2A, SHISA8, SIRPG, SKAP2, SLC15A4, SLC25A19, SLC25A36, SLC25A4, SLC50A1, SMAP1, SMARCA5, SMC5, SMIM14, SNAPC2, SNRPN, SNX22, SNX8, SON, SPATS2, SPIB, SPN, SPP1, SPSB1, SRSF9, SSB, SSR3, ST6GAL1, STAG3, STAP1, STING1, STK17A, STX12, SUGCT, SULF2, SUPT3H, SUPV3L1, SUV39H1, SWAP70, SYF2, SYNGR2, TAF11, TAX1BP1, TC2N, TCEAL3, TCERG1, TCF25, TCL1A, TECR, TERF2, TEX9, TIGIT, TMEM156, TMEM204, TMEM223, TMEM243, TNFRSF13C, TNFSF9, TOR1A, TOX2, TPD52, TPX2, TRAF3IP2, TRAF4, TRAPPC10, TRIB3, TRUB2, TSEN54, TSFM, TSPAN33, TSPYL1, TXNDC9, UBAP2L, UBE2G1, UBE2H, UBE2K, UBE2R2, UBXN1, UBXN2A, UCK2, UIMC1, USP2, VAMP2, VCPKMT, VGLL4, VPREB3, VPS11, VPS26B, XPO1, XXYLT1, YIF1A, YPEL1, ZAP70, ZBTB32, ZBTB7A, ZC3H18, ZC3HC1, ZFAND1, ZNF24, ZNF267, ZNF296, ZNF598, ZNF644, ZNF875, ZNG1B
Column: mmc8.xlsx-CyclingBCells-primerid

Genes (1733): A1BG, AAK1, AARSD1, AASDH, ABCB1, ABCB9, ABCC1, ABCF1, ABHD14A, ABHD5, ABLIM1, ACAA2, ACAD10, ACAP1, ACIN1, ACOX1, ACTB, ACTG1, ACY3, ADAM19, ADAMTS17, ADAMTSL4, ADAMTSL5, ADAR, ADCK5, ADI1, ADM, ADRB2, ADRM1, ADSL, AEN, AFF1, AFF3, AFF4, AGA, AGAP2, AGO2, AHCYL1, AHI1, AHNAK, AK1, AKAP13, AKAP17A, AKAP9, AKNA, AKR1A1, AKR7A2, AKT1S1, ALG5, ALKBH7, ALS2, AMD1, ANAPC11, ANAPC16, ANK3, ANKFY1, ANKHD1, ANKLE2, ANKRD11, ANKRD12, ANKRD28, ANKRD36B, ANKRD37, ANKRD44, ANKRD49, ANO9, ANP32B, AOAH, AP1M1, AP3B1, APBB1IP, APLP2, APOBEC3G, APOL4, AQR, ARAP2, AREG, ARF4, ARFGAP2, ARFGEF1, ARFRP1, ARGLU1, ARHGAP15, ARHGAP27, ARHGAP30, ARHGDIA, ARHGDIB, ARHGEF6, ARID1B, ARID4A, ARID4B, ARIH1, ARK2N, ARL4C, ARL6IP5, ARPC1B, ARPC2, ARPC3, ARRDC3, ARSA, ASCC3, ASH1L, ASS1, ASXL1, ATAD2, ATAD2B, ATAD3B, ATF3, ATF5, ATF7IP, ATG12, ATG2A, ATG2B, ATG5, ATM, ATOX1, ATP10A, ATP10D, ATP1B3, ATP2C1, ATP6V0E1, ATP6V1C2, ATP6V1F, ATP6V1G1, ATP6V1H, ATXN1, AURKB, AVL9, B2M, B3GALT4, B4GALT7, BAZ2B, BBX, BCL9L, BDP1, BEST1, BEX5, BICD1, BICD2, BLMH, BLNK, BLTP1, BMAL1, BNC2, BNIP1, BRCA1, BRCA2, BRD1, BRD10, BRD2, BRD4, BSG, BST2, BTAF1, BTF3, BTG1, BTG2, BTN3A2, BUD13, BUD31, C12orf57, C19orf53, C1orf56, C2CD3, C6orf62, C9orf72, CADM1, CALCOCO1, CALM1, CALM2, CALR, CAMK2D, CAMK4, CAMTA1, CAND1, CANX, CAPG, CAPNS1, CAPZA1, CARD11, CASC3, CASP8AP2, CBX5, CBX6, CCDC117, CCDC12, CCDC141, CCDC154, CCDC186, CCDC50, CCDC66, CCDC88C, CCL3, CCL4, CCL5, CCNB1IP1, CCNH, CCNI, CCNK, CCNL1, CCNT1, CCNT2, CCPG1, CCR10, CCSER2, CCT8, CD151, CD163L1, CD19, CD2, CD226, CD247, CD27, CD28, CD33, CD37, CD38, CD3D, CD3E, CD3G, CD44, CD46, CD48, CD52, CD53, CD55, CD69, CD7, CD74, CD79A, CD79B, CD81, CD83, CD84, CD8A, CD8B, CD96, CD99, CDA, CDC14A, CDC42, CDC5L, CDC73, CDK10, CDK11A, CDK11B, CDK2AP2, CDK5RAP2, CDK9, CDKN1A, CDV3, CDYL, CEBPZ, CELF2, CENPC, CEP350, CEP89, CERT1, CFL1, CHCHD10, CHCHD2, CHCHD7, CHD1, CHD2, CHD4, CHD8, CHFR, CHID1, CHMP2A, CHORDC1, CHPF, CHST12, CHSY1, CIART, CIMAP1B, CIRBP, CITED2, CKAP4, CLASP2, CLEC2D, CLIC1, CLINT1, CLMB, CLPTM1L, CLSTN1, CNBP, CNDP2, CNIH1, CNN3, CNOT3, CNOT6L, CNPY2, CNTRL, COA4, COG5, COMMD1, COMMD3, COMMD6, COMTD1, COPB1, COPE, COPRS, COPZ1, CORO1A, COTL1, COX17, COX4I1, COX5A, COX5B, COX6A1, COX6B1, COX6C, COX7A2, COX7B, COX7C, COX8A, COXFA4, CRBN, CREB3L2, CREBBP, CRELD2, CRIP1, CROT, CRTAM, CRYZL1, CSAD, CSDE1, CSNK1D, CSNK1G2, CSNK2B, CST3, CTCF, CTLA4, CTPS1, CTSH, CTSK, CTSW, CUTA, CWC15, CWF19L2, CXCL13, CXCR4, CYBA, CYBB, CYCS, CYTH4, CYTIP, DAAM1, DAD1, DAZAP2, DCTN4, DCTPP1, DDAH2, DDB2, DDIT3, DDIT4, DDOST, DDT, DDX11, DDX17, DDX18, DDX24, DDX39B, DDX3X, DDX46, DDX5, DEF8, DEK, DENND2D, DENND4C, DERL1, DERL3, DGCR6, DGKZ, DGUOK, DHRS1, DHRSX, DHX9, DIAPH2, DIDO1, DIP2A, DIS3L2, DMXL1, DNAJA1, DNAJB1, DNAJB11, DNAJB14, DNAJB6, DNAJB9, DNAJC10, DNAJC19, DNAJC3, DNAJC4, DNPH1, DOCK8, DPM3, DPP7, DPYD, DRAP1, DTD1, DTHD1, DTWD1, DUSP1, DUSP16, DUSP2, DUSP3, DUSP4, DUSP5, DYNC1H1, DYNC2I1, DYNC2I2, DYNLL1, DYNLT1, DYNLT2B, DYRK4, E2F3, EAF2, ECH1, ECI1, EDEM1, EEF1A1, EEF1B2, EEF1D, EEF2, EEIG1, EFHD1, EFNB2, EHMT1, EID1, EIF1, EIF1AX, EIF2A, EIF2AK1, EIF2AK2, EIF2AK4, EIF2S2, EIF3E, EIF3F, EIF3H, EIF3K, EIF4A1, EIF4A2, EIF4G2, EIF5, EIF5A, EIF5B, EIF6, ELF1, ELMO1, ELP5, EMP3, ENTPD1, EP400, EPB41, EPC1, EPRS1, EPS8, ERCC6L2, ERGIC3, ERICH1, ERLEC1, ERN1, ERP29, ETF1, ETFB, ETS1, EVI2B, EVL, EXOC4, EXOC8, EXOSC10, EZR, FADS3, FAM110C, FAM114A2, FAM133B, FAM174C, FAM204A, FAM32A, FAM43A, FAM53B, FAM91A1, FAU, FBXO3, FBXW4, FCGR2A, FCRL3, FERMT3, FHIP2A, FIS1, FKBP11, FKBP2, FKBP5, FLNA, FMNL1, FNBP4, FNDC3B, FOS, FOSB, FOXD2, FOXJ1, FOXO3, FOXP1, FRMD6, FRYL, FSAF1, FTH1, FTL, FUS, FXR1, FXYD5, FYN, G3BP1, G3BP2, GAA, GABARAPL1, GADD45B, GADD45GIP1, GAK, GALM, GAPDH, GAPVD1, GART, GCSH, GDI2, GEMIN2, GET4, GGA1, GGNBP2, GHITM, GID8, GIGYF2, GINM1, GK, GLO1, GLS, GMFG, GMIP, GMPPA, GMPPB, GNAI2, GNAS, GNG7, GNL3, GOLGA2, GOLGA8A, GOLGB1, GORASP2, GPBP1, GPM6B, GPR132, GPR146, GPR183, GPSM3, GPX4, GRAP2, GRK5, GRM6, GSTO1, GSTP1, GTF2I, GTPBP10, GYPC, GZMA, GZMB, GZMM, H1-10, H2AC15, H2AC19, H2AX, H2AZ1, H2AZ2, H3-3A, H3-3B, H4C16, H4C3, HAPSTR1, HAT1, HAUS6, HCFC1, HCLS1, HCST, HDAC2, HDHD2, HDLBP, HEBP2, HELLS, HELZ, HERC1, HERPUD1, HEXD, HEXIM1, HIC1, HIF1AN, HIGD1A, HINT1, HIPK2, HK2, HM13, HMBOX1, HMCES, HMGB1, HMGCL, HMGCR, HMGN1, HMGN2, HNRNPA1, HNRNPA2B1, HNRNPA3, HNRNPC, HNRNPD, HNRNPDL, HNRNPH1, HNRNPK, HNRNPU, HOMER1, HOOK3, HOXC4, HPGD, HPS3, HPS4, HSD17B7, HSD17B8, HSH2D, HSP90AA1, HSP90AB1, HSP90B1, HSPA13, HSPA1A, HSPA1B, HSPA5, HSPA8, HSPA9, HSPD1, HSPE1, HSPH1, HTT, HYCC2, HYI, ICAM2, ICAM4, ICE2, ID2, IDS, IDUA, IER2, IER3IP1, IFI16, IFI27L2, IFI30, IFI6, IFITM2, IFNAR1, IFRD1, IKBIP, IKZF1, IKZF3, IL10RA, IL2RG, IL32, IL33, IL7R, ILF2, ING2, ING3, INPP4A, INPP4B, INPP5D, INTS6, INTS8, INVS, IQGAP1, IQGAP2, IRF1, IRF2BP2, IRF7, ISCU, ISG20, ISG20L2, ISOC2, ITCH, ITFG2, ITGA2B, ITGA4, ITGAV, ITGB2, ITGB7, ITM2B, ITM2C, ITPR1, ITPR2, ITSN2, JADE1, JADE2, JAK1, JDP2, JMJD1C, JOSD1, JSRP1, JTB, JUN, JUNB, JUND, KANSL1, KANSL1L, KANSL3, KAT6A, KAT6B, KAT7, KCNH2, KCNH3, KCTD13, KDELR1, KDELR2, KDM5A, KDM6B, KIAA0232, KIAA0586, KIF13B, KIF21A, KIF21B, KIF5C, KLC1, KLF13, KLF2, KLF6, KLHDC4, KLHL6, KLRC1, KLRD1, KLRG1, KMT2A, KMT2E, KPNB1, KRI1, KRT10, KRTCAP2, L3MBTL3, LAMTOR1, LAPTM5, LARP1B, LASP1NB, LBH, LCOR, LCP1, LDHA, LDHB, LDLR, LDLRAD4, LENG8, LGALS1, LIMA1, LIN7B, LITAF, LLGL2, LMAN1, LMAN2, LMBRD1, LMNA, LMO4, LNPEP, LONP2, LPIN1, LPP, LRBA, LRCH4, LRP10, LRPPRC, LRRC1, LRRC58, LRRC59, LSM14A, LSM7, LSP1, LTB, LTBP3, LUC7L2, LUC7L3, LUZP1, LY9, LY96, LYST, LYZ, MACF1, MAGOHB, MAML2, MAN1A1, MANEA, MANF, MAP2K2, MAP3K2, MAP3K5, MAP7D1, MAPDA, MARCKS, MAT2A, MAT2B, MBD5, MBNL1, MCL1, MCPH1, MDK, MDM4, MDN1, ME2, MECP2, MED11, MED13L, MED15, MED23, MED4, MEF2C, MEI1, MET, METTL15, METTL5, MFN1, MGA, MGST3, MICAL3, MICOS13, MICU2, MIF, MIS18BP1, MLF1, MLH3, MLLT10, MNS1, MOB2, MOCOS, MORF4L1, MPDU1, MPHOSPH10, MPHOSPH8, MPP7, MRPL1, MRPL2, MRPL3, MRPL36, MRPL39, MRPL40, MRPL41, MRPL51, MRPL52, MRPS18B, MRPS18C, MRPS21, MRPS33, MRPS5, MS4A1, MSH3, MSI2, MSL1, MTCH1, MTHFD2, MTHFS, MTMR4, MTMR6, MTMR9, MTR, MYCBP2, MYH15, MYL12A, MYL12B, MYL6, MYLIP, MYSM1, MZB1, MZT2A, MZT2B, N4BP2L2, N4BP3, NAA15, NAA16, NABP1, NACA, NAMPT, NANS, NAP1L1, NASP, NAT9, NBAS, NCK2, NCKAP5L, NCLN, NCOR2, NDE1, NDUFA1, NDUFA10, NDUFA11, NDUFA12, NDUFA13, NDUFA3, NDUFAB1, NDUFAF3, NDUFB1, NDUFB10, NDUFB11, NDUFB2, NDUFB4, NDUFB6, NDUFB7, NDUFB8, NDUFC2, NDUFS7, NDUFV2, NDUFV3, NEDD9, NEK1, NEK3, NEK7, NENF, NET1, NF1, NFAT5, NFATC2IP, NFKBIA, NFKBID, NGLY1, NIN, NKTR, NME2, NMRK1, NNT, NOP56, NPC2, NPEPPS, NPM1, NR3C1, NR4A1, NR4A2, NRCAM, NRDE2, NSA2, NSD1, NSF, NSL1, NSMAF, NT5DC2, NTS, NUCB2, NUCLEOLIN, NUFIP2, NUP210, NUP35, NXPE3, OAZ1, ODF2L, OFD1, ORMDL1, OSBPL2, OSGEP, OST4, OSTC, OTUD1, OTUD4, OTUD6B, OXNAD1, P4HB, PAAF1, PABPC1, PABPC4, PAGR1, PARP1, PARP14, PARP15, PATL2, PAXBP1, PBX4, PBXIP1, PCBD1, PCBP2, PCF11, PCMT1, PCNT, PCSK7, PDCD4, PDCD5, PDE12, PDE3B, PDE4DIP, PDIA4, PDIA5, PDIA6, PDLIM1, PDS5B, PDXK, PEBP1, PECAM1, PER1, PEX1, PFDN5, PFN1, PGM2L1, PGPEP1, PGRMC2, PHACTR2, PHF1, PHF21A, PHF3, PHGDH, PHIP, PHPT1, PHTF2, PHYH, PHYKPL, PIAS1, PICALM, PIGK, PIGL, PIGP, PIK3IP1, PIKFYVE, PILRB, PIN1, PLA2G12A, PLCB2, PLCG2, PLCL1, PLCL2, PLEC, PLEKHA2, PLEKHA3, PLEKHG2, PLEKHH3, PLEKHJ1, PLEKHO1, PLK3, PLP2, PLS1, PMEPA1, PMM1, PMVK, PNISR, PNOC, PNPLA4, PNPLA8, PNRC1, POGZ, POLR1C, POLR1F, POLR2A, POLR2B, POLR2D, POLR2L, POM121C, POMGNT2, POMP, POR, POU2F2, POU3F1, PPAN, PPDPF, PPHLN1, PPIA, PPIB, PPIG, PPIP5K2, PPM1N, PPP1CC, PPP1R10, PPP1R12A, PPP1R15A, PPP1R15B, PPP1R18, PPP2R1A, PPP2R2B, PPP2R5C, PPP3CA, PPP6R2, PPT1, PRDM2, PRDX4, PRDX5, PRELID1, PRKAA1, PRKCA, PRKCB, PRMT7, PRMT9, PRORP, PRP4K, PRPF40B, PRPF6, PRRC2B, PRRC2C, PSAP, PSMA1, PSMA2, PSMA7, PSMB1, PSMB4, PSMB8, PSMB9, PSMD13, PSMD7, PSME1, PSME2, PSME4, PTBP1, PTGDS, PTGER4, PTGES3, PTMA, PTOV1, PTP4A2, PTPN11, PTPN22, PTPN6, PTPN7, PTPRA, PTPRC, PTPRE, PURA, PVR, PYCR1, PYHIN1, QPRT, QRICH1, QSER1, R3HDM2, RAB30, RABAC1, RAC2, RALBP1, RALGAPA2, RAN, RANBP2, RANBP3, RANGRF, RASA1, RASA2, RASA3, RB1CC1, RBAK, RBFOX3, RBIS, RBL2, RBM23, RBM25, RBM3, RBM38, RBM39, RBM4, RBM48, RBM5, RBM8A, RBPJ, REEP5, REL, RELB, RESF1, REST, RFX7, RGCC, RGP1, RGS1, RGS2, RHNO1, RHOA, RHOH, RHOT2, RICTOR, RIPK1, RLF, RLIM, RNASE6, RNASEH2B, RNASET2, RNF125, RNF141, RNF149, RNF181, RNF19A, RNF19B, RNF213, RNMT, ROCK1, ROMO1, RORA, RPAP2, RPL10, RPL10A, RPL11, RPL12, RPL13, RPL13A, RPL14, RPL15, RPL17, RPL18, RPL18A, RPL19, RPL21, RPL22, RPL22L1, RPL23, RPL23A, RPL24, RPL26, RPL27, RPL27A, RPL28, RPL29, RPL3, RPL30, RPL31, RPL32, RPL34, RPL35, RPL35A, RPL36, RPL36A, RPL36AL, RPL37, RPL37A, RPL38, RPL39, RPL4, RPL41, RPL5, RPL6, RPL7, RPL7A, RPL8, RPL9, RPLP0, RPLP1, RPLP2, RPN1, RPN2, RPS10, RPS11, RPS12, RPS13, RPS14, RPS15, RPS15A, RPS16, RPS18, RPS19, RPS19BP1, RPS2, RPS20, RPS21, RPS23, RPS24, RPS25, RPS26, RPS27, RPS27A, RPS27L, RPS28, RPS29, RPS3, RPS3A, RPS4X, RPS5, RPS6, RPS6KB2, RPS7, RPS8, RPS9, RPSA, RRBP1, RRN3, RSF1, RSL24D1, RSRC1, RSRC2, RSRP1, RTF1, RUNX1, RUNX3, RWDD1, S100A10, S100A11, S100A4, S100A6, SACM1L, SAMD9L, SAP18, SARAF, SASH3, SAT1, SBDS, SC5D, SCAF11, SCAND1, SCAPER, SCARB2, SCML4, SCYL2, SDC1, SDF2L1, SDF4, SEC11A, SEC11C, SEC61B, SEC61G, SEC62, SEL1L, SENP6, SERBP1, SERF2, SERP1, SERTAD1, SESN2, SET, SETD1B, SETD2, SETD5, SF1, SF3A2, SF3B1, SF3B5, SFPQ, SFSWAP, SFT2D2, SFT2D3, SFTPD, SGTA, SH3BGRL3, SH3KBP1, SHC1, SHROOM1, SIL1, SIRAL2, SIX5, SKAP2, SKIC2, SKIC3, SKIL, SKP1, SLA, SLAMF6, SLAMF7, SLC12A2, SLC16A4, SLC1A4, SLC25A3, SLC25A30, SLC25A4, SLC25A51, SLC25A6, SLC2A10, SLC2A3, SLC30A7, SLC35A5, SLC35E2B, SLC35G1, SLC38A2, SLC3A2, SLC40A1, SLC48A1, SLC4A7, SLC5A3, SLC7A6, SLCO3A1, SLFN5, SMAP1, SMAP2, SMARCA2, SMARCB1, SMARCD1, SMC1A, SMC5, SMCHD1, SMDT1, SMG1, SMG6, SMIM19, SMYD4, SNRNP200, SNRNP27, SNRNP48, SNRPC, SNRPD2, SNRPG, SNRPN, SNX1, SNX14, SNX19, SNX9, SOCS1, SOD1, SON, SOX7, SP100, SP140L, SP3, SPAG4, SPAG9, SPCS1, SPCS2, SPCS3, SPEN, SPG7, SPHK2, SPINT2, SPON2, SPPL2B, SPPL3, SPSB3, SQSTM1, SREK1, SREK1IP1, SRGAP3, SRGN, SRM, SRP14, SRP72, SRPRB, SRRM1, SRRM2, SRSF1, SRSF11, SRSF2, SRSF3, SRSF5, SRSF7, SSH2, SSR2, SSR3, SSR4, ST8SIA4, STAG1, STAG2, STAT2, STAT3, STK10, STK17A, STK17B, STK24, STK4, STMN3, STOX2, STX16, STX4, STX5, STX7, SUB1, SUMO2, SUMO3, SUPT20H, SVIP, SWI5, SWSAP1, SYNE2, SYNGR2, SYNRG, SYPL1, SYTL1, SYTL3, TAF1, TAF1D, TAF8, TAGLN2, TARS3, TASOR, TBC1D19, TBC1D22A, TBC1D2B, TBC1D4, TBCA, TBCC, TBCE, TBL2, TC2N, TCEA1, TCF25, TCF4, TCF7, TCHP, TCN2, TCOF1, TCTA, TECR, TGFBR2, TGFBR3, TGFBR3L, TGOLN2, TGS1, THEMIS, THOC2, THOC7, TIMM13, TIMM23, TIMM9, TIMP1, TLE3, TLE4, TLK1, TM9SF3, TMA7, TMBIM6, TMC8, TMCC3, TMCO1, TMED1, TMED10, TMED4, TMED9, TMEM116, TMEM126A, TMEM147, TMEM14B, TMEM184A, TMEM208, TMEM219, TMEM220, TMEM222, TMEM230, TMEM238, TMEM256, TMEM258, TMEM259, TMEM59, TMEM71, TMEM87A, TMEM9, TMIGD2, TMSB10, TMSB4X, TMUB2, TNF, TNFRSF13B, TNFRSF17, TNFRSF18, TNFRSF1B, TNK2, TNRC6A, TNRC6B, TOMM7, TONSL, TOPORS, TP53I13, TPD52, TPI1, TPM1, TPM3, TPSB2, TPT1, TRA2B, TRABD2B, TRADD, TRAF1, TRAF3IP3, TRAF5, TRAM1, TRAPPC10, TRAPPC9, TRIB1, TRIM14, TRIM22, TRIM38, TRIM39, TRIM4, TRIM44, TRIM8, TRIP11, TRMT10B, TRMT112, TRNT1, TRPS1, TSC22D2, TSC22D3, TSLIG3A, TSLIG3B, TSLIG3C, TSPAN5, TSPO, TSPYL2, TSTD1, TTC14, TTC19, TTC33, TTC39B, TTF2, TUBA1A, TUBA1B, TUBA1C, TUBA4A, TUBB4B, TUBGCP4, TUFM, TWF2, TXK, TXN, TXNDC15, TXNDC5, TXNIP, TXNL1, TXNL4A, U2SURP, UBA52, UBALD2, UBB, UBC, UBE2D3, UBE2J1, UBE2R2, UBE2S, UBL5, UBN2, UBP1, UBR4, UBXN7, UFC1, UFM1, UGP2, UIMC1, ULBP1, UNC93B1, UNG, UPF2, UQCC2, UQCR10, UQCRB, UQCRH, UQCRQ, USP1, USP15, USP16, USP34, USP36, USP37, USP49, UTRN, VAPA, VAV1, VDAC2, VDAC3, VEGFB, VIM, VKORC1, VMP1, VOPP1, VPS13A, VPS13C, VPS16, VPS28, VPS37B, VPS39, VPS53, VRK2, VTI1A, VTI1B, WARS1, WDR11, WDR33, WDR43, WDR47, WDR73, WDR74, WIPF1, WIPI1, WNK1, WSB1, WWOX, XBP1, XRN1, XRN2, YBX1, YEATS2, YIF1A, YIPF3, YLPM1, YME1L1, YPEL1, YPEL5, YTHDF3, YWHAB, YWHAZ, ZBTB1, ZBTB20, ZBTB37, ZBTB7A, ZC2HC1A, ZC3H13, ZC3H3, ZC3H8, ZC3HAV1, ZDBF2, ZDHHC20, ZDHHC21, ZDHHC24, ZEB2, ZFAND5, ZFC3H1, ZFP36, ZFP36L1, ZFP36L2, ZHX2, ZIK1, ZKSCAN1, ZNF148, ZNF160, ZNF169, ZNF207, ZNF22, ZNF26, ZNF273, ZNF280D, ZNF292, ZNF296, ZNF331, ZNF407, ZNF431, ZNF451, ZNF493, ZNF518A, ZNF524, ZNF544, ZNF581, ZNF609, ZNF611, ZNF627, ZNF638, ZNF644, ZNF664, ZNF7, ZNF701, ZNF706, ZNF708, ZNF800, ZNF830, ZNF831, ZNHIT6, ZRANB1, ZRANB2, ZSWIM6, ZYX
Column: mmc8.xlsx-B_BCells-primerid

Paper: PMC10879712 (part 2 of 2)
